Paper: PMC4892973
Gene lists read by software from the paper's tables and supplementary files (Rummagene). Names were converted to human gene symbols, whatever the organism studied; row order is not kept.

Column: nihms757569.nxml--Gene_Symbol
Caption: in asymptomatic or mild pain patients compared to those with moderate to severe pain (**Table 1**)  Selected up-regulated or down-regulated genes in pulpitis patientsAMELXCALCRLCCL20CD14CD163CD79ACOL10A1COL11A2COL12A1COL14A1COL15A1COL18A1COL1A1COL1A2COL21A1COL4A1COL4A2CXCL3DEFA1B/1ADEFA3DSPPIL10RAIL1AIL1BIL6IL8LBPMMP13MMP20MMP9NOD2NR5A2PTGS2SCN8ATLR1TLR2TLR3TLR4TLR6TLR8TLR9TNFA
Genes (41): AMELX, CALCRL, CCL20, CD14, CD163, CD79A, COL10A1, COL11A2, COL12A1, COL14A1, COL15A1, COL18A1, COL1A1, COL1A2, COL21A1, COL4A1, COL4A2, CXCL3, CXCL8, DEFA3, DSPP, IL10RA, IL1A, IL1B, IL6, LBP, MMP13, MMP20, MMP9, NOD2, NR5A2, PTGS2, SCN8A, TLR1, TLR2, TLR3, TLR4, TLR6, TLR8, TLR9, TNF
